Paper: PMC7689470 (part 2 of 3)
Gene lists read by software from the paper's tables and supplementary files (Rummagene). Names were converted to human gene symbols, whatever the organism studied; row order is not kept.

Column: 41598_2020_76347_MOESM2_ESM.xlsx-HighTmp-Symbol
Caption: For this analysis, we used **1**  Additional File 1 - Individual Signatures
Genes (1546): A2M, AASS, ABCA1, ABCA5, ABCA7, ABCB5, ABCB6, ABCC3, ABCC5, ABHD1, ABHD11, ABHD14B, ABHD17B, ABHD4, ABL2, ABRA, ACAA2, ACACB, ACAD10, ACAD11, ACADS, ACADVL, ACAT2, ACBD6, ACCS, ACOT11, ACOT13, ACOT4, ACP2, ACP6, ACSM1, ACSS2, ACTA2, ACY1, ACYP2, ADA, ADAM8, ADAMTS1, ADAMTS12, ADAMTS6, ADAMTSL5, ADAT3, ADCK2, ADCY9, ADGRL2, ADI1, ADM, ADNP2, ADORA2A, ADTRP, AGFG2, AGGF1, AGK, AGMAT, AGTRAP, AHRR, AJAP1, AKR1B1, AKR1C3, AKR1C4, ALDH1A3, ALDH1B1, ALDH2, ALDH3A1, ALDH3B1, ALDOA, ALDOC, ALG13, ALKBH3, ALOX12B, ALOX5, ALOX5AP, ALPK1, ALPP, AMD1, AMT, AMZ2, ANK1, ANKDD1A, ANKRA2, ANKRD1, ANKRD10, ANKRD13C, ANKRD20A1, ANKRD34B, ANKRD37, ANKZF1, ANO1, ANP32D, ANXA3, ANXA8, ANXA8L1, AOPEP, APBB3, APCDD1L, APOBEC3B, APOM, AQP11, ARG2, ARHGAP12, ARHGAP15, ARHGAP18, ARHGAP33, ARID5B, ARL14, ARMCX5, ARRB1, ARRDC4, ARSH, ARSK, ART3, AS3MT, ASAP3, ASB13, ASCL2, ASF1B, ASS1, ATF2, ATG16L2, ATP11C, ATP1B1, ATP1B3, ATP23, ATP2B1, ATP2B4, ATP2C2, ATP5MK, ATP6V1E2, ATP8A1, ATP9A, ATXN7L2, AXIN2, B3GLCT, B3GNT3, B3GNT4, B9D1, BAMBI, BARD1, BASP1, BBLN, BBOF1, BBS1, BBS4, BCAR1, BCAR3, BCKDHA, BCL6, BDNF, BEND6, BEX4, BHLHE22, BHLHE40, BICRA, BIK, BIN1, BMP15, BMP2, BMP4, BNIP3, BORA, BORCS6, BPHL, BRPF3, BSPRY, BST2, BTBD8, C17orf58, C17orf67, C1QL1, C1QL4, C1RL, C1orf115, C3orf70, C4orf17, C4orf33, C6orf141, C9orf152, CA11, CABLES1, CABYR, CACNA2D3, CACNG6, CALCB, CALCR, CALD1, CALHM3, CALHM5, CAMK2B, CAND2, CAP2, CAPG, CARD10, CARD6, CARHSP1, CARMIL1, CASP1, CATSPER1, CAVIN3, CBLB, CBR3, CBX7, CCDC126, CCDC186, CCDC191, CCDC24, CCDC74A, CCDC74B, CCDC85A, CCK, CCL2, CCL28, CCL3L3, CCL5, CCM2L, CCN1, CCN2, CCNA1, CCNB2, CCNJL, CCT6B, CD163L1, CD274, CD47, CD55, CD59, CD68, CD7, CD83, CDA, CDC42EP2, CDC42EP3, CDC42EP5, CDCA7, CDCA7L, CDH2, CDHR1, CDK14, CDK5RAP3, CDKN2B, CDKN3, CDR2L, CEBPD, CELF1, CEMIP2, CENPE, CENPH, CENPU, CEP250, CEP290, CEP41, CEP68, CEP70, CEP78, CFAP161, CFAP300, CFAP410, CFB, CFD, CH25H, CHAF1B, CHCHD5, CHD1L, CHDH, CHGB, CHKA, CHLSN, CHMP6, CHN1, CHORDC1, CHRNB1, CIART, CIC, CIMIP2C, CIRBP, CISD1, CKMT1A, CKMT1B, CLASRP, CLBA1, CLCNKA, CLDN1, CLDN11, CLDN7, CLEC2L, CLK4, CLMB, CLMN, CLN6, CLSTN2, CLTRN, CMC1, CNIH2, CNIH3, CNKSR3, CNNM1, CNPY4, CNTRL, COBLL1, COL15A1, COL4A4, COL6A1, COL7A1, COMMD7, COPG2, COQ3, COQ8B, CORO6, COX6B2, CP, CPEB2, CPT2, CRABP2, CRIM1, CRIP1, CROT, CRTAC1, CRYL1, CRYZL1, CSF1R, CSF2, CSN3, CSRNP2, CTBS, CTDSPL, CTH, CTNNBIP1, CTPS2, CTSK, CUZD1, CXCL10, CXXC1, CYB5A, CYP24A1, CYP27B1, CYP3A7, CYP4V2, CYP4X1, CYP51A1, CYP7A1, CYSRT1, CYTH3, D2HGDH, DAB2, DACT1, DAGLA, DAPK1, DARS1, DCLRE1A, DDAH1, DDB2, DDIT4, DDX60, DDX60L, DEF6, DERA, DGKB, DGKE, DGKH, DHCR7, DHDH, DHRS11, DHRS4, DHRS4L2, DHTKD1, DHX34, DHX58, DIO2, DIS3L2, DKK1, DLX3, DMBT1, DMKN, DNAJB4, DNAL4, DNPH1, DNTTIP1, DNTTIP2, DOCK5, DORIP1, DPCD, DPH6, DRAM1, DRC10, DRC4, DRD4, DSG3, DTD1, DTNA, DUSP10, DUSP14, DUSP18, DUSP5, DYNC2I1, DYNC2LI1, DYRK4, EBP, ECHDC2, ECHDC3, ECSIT, EDEM1, EDIL3, EDN1, EDN2, EDNRB, EEA1, EFCAB11, EFHD2, EGR1, EHF, EHHADH, EIF4E3, ELAC1, ELAPOR1, ELAVL2, ELFN2, ELK4, ELL2, EMP1, ENO2, ENOSF1, ENPP5, EOGT, EPAS1, EPDR1, EPHA2, EPHA4, EPHB1, EPHX2, EPHX4, ERCC6, EREG, ERMARD, ERP27, ESYT2, ETFB, ETFRF1, ETHE1, ETNPPL, EVA1A, EXOSC9, EXPH5, EYA3, FA2H, FAH, FAM107B, FAM110B, FAM131A, FAM135A, FAM162A, FAM163A, FAM241A, FAM24B, FAM43A, FAM43B, FAS, FASN, FAT3, FBP1, FBXO4, FBXW11, FBXW4, FDFT1, FDPS, FERMT1, FGD6, FGF11, FGFBP1, FGFR1OP2, FHIP2B, FHL2, FICD, FIGN, FILIP1L, FJX1, FKBP4, FLI1, FLRT2, FMN2, FMNL2, FNDC5, FOXA1, FOXA2, FOXD4, FOXD4L1, FRAS1, FRMD4A, FRS2, FST, FUCA1, FUCA2, FUOM, FURIN, FXYD6, FZD2, FZD6, FZD9, G6PC3, GAA, GABARAPL1, GADD45B, GALC, GALNT11, GALNT12, GALNT16, GALNT5, GAN, GASK1B, GATA2, GATA6, GBP6, GCA, GCNA, GFOD2, GFRA1, GFRA3, GGACT, GHDC, GIMAP8, GIPC3, GJB2, GJC2, GJD3, GK5, GLB1L2, GLIS3, GLS, GNAQ, GNE, GNG4, GOLGA1, GOLGA7B, GOLT1A, GPATCH2, GPI, GPR160, GPR176, GPR19, GPR55, GPR63, GPRC5B, GPRIN1, GPRIN2, GPSM3, GPX7, GRAMD1C, GRAMD2B, GRB14, GRB7, GREB1L, GREM1, GREM2, GRIN3B, GRTP1, GSAP, GSPT1, GSTM2, GSTM3, GSTO1, GSTO2, GSTZ1, GTF2H1, GTF3C3, GTPBP1, GULP1, H2AC18, H2AC6, H3C7, H3C8, HACL1, HAND1, HAUS4, HAUS5, HAVCR2, HCFC2, HDDC3, HEG1, HELZ2, HERC6, HES1, HES2, HES4, HEY2, HEYL, HGFAC, HINFP, HIPK3, HK2, HLA-DPA1, HLA-F, HLX, HMGCL, HMGCR, HMMR, HOXA13, HOXC13, HOXD11, HPCAL4, HS1BP3, HS3ST2, HS6ST1, HSD11B1, HSD17B2, HSD17B6, HSD17B8, HSDL2, HSH2D, HSPA1A, HSPA1L, HSPA2, HSPB8, HSPH1, ICOSLG, ID1, IDH1, IDH2, IDNK, IER5, IFI16, IFI27, IFI27L2, IFI35, IFI44, IFI44L, IFIH1, IFIT1, IFIT2, IFIT3, IFNB1, IFNL1, IFNL2, IFNL3, IFT172, IFT52, IFT56, IFT70A, IFT74, IGDCC3, IGFBP5, IGSF9B, IL12A, IL17RB, IL1A, IL1R1, IL1R2, IL26, IL32, IL36A, IL4R, IL7R, ILDR1, IMPA2, INSIG1, INTS13, IPMK, IQCE, IQCN, IRF8, IRS1, IRS2, IRX3, ISG15, ISG20, ISL1, ISOC2, ITGB3BP, ITGB4, ITGB8, ITPR2, ITPRID2, ITPRIP, JDP2, JUN, KAT2B, KATNB1, KAZALD1, KBTBD11, KBTBD8, KCNIP3, KCNJ2, KCNK15, KCNMB3, KCTD11, KCTD18, KCTD8, KDELR3, KDM1A, KDM3A, KDM4D, KDR, KGD4, KHDRBS3, KIAA0513, KIF11, KIF3A, KISS1, KIT, KL, KLF15, KLF5, KLF9, KLHDC9, KLHL29, KLHL3, KLK4, KLK6, KMT5B, KRT19, KRTAP10-8, KRTAP19-3, KRTCAP3, KYNU, LACTB2, LAMC2, LAMP3, LARP1B, LATS2, LDLR, LDLRAD3, LEAP2, LGALS1, LGR6, LHFPL4, LIFR, LIG1, LIN7B, LIX1L, LMO4, LOC728743, LONRF3, LOX, LPAR1, LPAR5, LPIN1, LRRC26, LRRC3, LRRC61, LRRC7, LRSAM1, LRTOMT, LSMEM1, LSS, LTB, LTB4R, LTBP4, LUC7L, LURAP1L, LUZP1, LXN, LYPD1, LYPD3, LYPLAL1, MACROD1, MAFB, MAGED1, MAGOHB, MAL, MALL, MAMDC4, MANBA, MAP10, MAP3K13, MAP3K6, MAP3K8, MAP6D1, MAPK1, MAPKAPK3, MARCHF2, MARCHF5, MAST1, MB, MBNL2, MBTPS2, MCOLN1, MCRIP2, MCUB, MED12L, MERTK, METTL18, METTL27, MEX3B, MFNG, MGMT, MGP, MID1, MIER3, MIF, MIF4GD, MIPEP, MITF, MKI67, MKS1, MLF1, MLPH, MMD, MMP1, MMP11, MMP14, MMP9, MND1, MNS1, MPDZ, MPP2, MPP4, MPPE1, MPZL1, MRPL15, MRPL52, MRPS6, MSI2, MSMO1, MSRB2, MST1R, MSTO1, MT1A, MT1F, MT1G, MT1H, MT1M, MT1X, MT2A, MTERF3, MTHFD1L, MUC13, MUC20, MX2, MXD3, MXRA5, MYCN, MYEOV, MYH14, MYH15, MYL5, MYO18A, MYO1B, MYO5B, MYO5C, MYPOP, MYRF, MYRFL, N4BP2L2, NABP1, NACC2, NADK2, NAE1, NAGA, NAPSA, NAT14, NBEAL2, NCK2, NCKAP5L, NDC80, NDRG1, NDUFA7, NEBL, NECTIN3, NEFM, NET1, NETO1, NEURL1, NEURL1B, NEURL3, NFE2, NFE2L3, NFIB, NFKBIE, NFS1, NGEF, NGF, NHERF1, NHLRC3, NIBAN1, NID2, NIPSNAP1, NIPSNAP2, NIT2, NKD2, NKX3-2, NLRX1, NMB, NMI, NMRAL1, NMRK1, NOD2, NOS2, NOS3, NOTCH3, NOXA1, NPEPL1, NPHP3, NPL, NPM2, NPNT, NPPC, NPY, NQO2, NR0B1, NR2F1, NR5A2, NRBP2, NRCAM, NRIP3, NSD3, NSDHL, NSFL1C, NSG1, NSMCE4A, NT5E, NUDT14, NUDT15, NUDT18, NUDT7, NUP62CL, NXF1, NXPH2, OAS1, OAS2, OAS3, OASL, ODAD4, ODC1, OGA, OGDHL, OGFR, OGT, OLFML2A, OLR1, OPA1, OPN3, OR13G1, OR2A7, OR2B6, OR5H6, OR5K1, OR8S1, ORAI3, OSBPL7, OSCP1, OSGEPL1, OSMR, OSR1, OSR2, OTUD1, OVGP1, OVOL2, OXCT2, OXTR, P2RX6, P3H1, P3H2, P3H3, PAAF1, PABPC1L, PACSIN1, PALLD, PAM, PANK1, PANK3, PAOX, PAPSS2, PARD6B, PARL, PARP12, PARP4, PARP9, PAWR, PAX9, PAXX, PBX4, PC, PCCB, PCDH10, PCDH17, PCDH18, PCDHB5, PCED1B, PCK2, PCNX1, PCNX4, PCSK4, PCSK9, PCYT2, PDE1C, PDE5A, PDIA5, PDK3, PDK4, PDLIM1, PDZK1, PEG10, PELI1, PELI3, PEX1, PEX11B, PEX11G, PEX19, PEX7, PFKFB4, PFKP, PGAM1, PGAP3, PGBD2, PGCKA1, PGGHG, PGK1, PGM2L1, PHACTR2, PHF11, PHLPP2, PHTF2, PHYHIPL, PID1, PIEZO2, PIF1, PIGB, PIGF, PIGL, PIGZ, PIK3IP1, PIMREG, PINK1, PIR, PKP1, PKP2, PKP4, PLAU, PLAUR, PLCG2, PLCXD3, PLD2, PLEKHA4, PLEKHA7, PLEKHF1, PLEKHG4, PLEKHH1, PLEKHH2, PLEKHO1, PLEKHS1, PLG, PLIN2, PLK2, PLP2, PLPP5, PLPP6, PLS1, PLSCR4, PLTP, PMPCB, PNMA2, PNMT, PNPLA4, PNPLA6, PNPO, POLD4, POLR2L, POLR3GL, POU6F2, PPARGC1A, PPFIA4, PPM1D, PPME1, PPP1R3F, PPP2R5E, PPT2, PRCC, PRDM10, PRDX4, PRDX6, PRICKLE1, PRIMPOL, PRKCA, PRMT3, PROC, PRODH, PROM2, PROSER2, PROX1, PRPF38B, PRPH, PRPH2, PRR15L, PRR16, PRR19, PRRG4, PRRT3, PRRX2, PRSS35, PRTFDC1, PSD4, PSG3, PSG5, PSG6, PSG9, PSIP1, PSMB10, PSME3IP1, PSMG2, PSMG4, PSTPIP2, PTCHD1, PTGS2, PTPN13, PTPN14, PTPRB, PTRH1, PTTG1, PWWP2A, PXYLP1, PYROXD1, PYROXD2, QRFP, RAB17, RAB25, RAB36, RAB3IL1, RAB5C, RAB9A, RAD23B, RADIL, RAMP1, RANBP3L, RAP1GAP, RARB, RARRES2, RASAL2, RASGRP3, RAX, RBKS, RBM12, RBM15B, RBM3, RBM39, RBM43, RBMY1D, RBP1, RBP7, RCCD1, RCSD1, RDH10, RDH13, REEP2, REEP6, RELN, REPIN1, RETREG1, RETSAT, REX1BD, RFLNA, RGL1, RGS10, RGS18, RGS7BP, RHNO1, RHOBTB3, RHOJ, RHOU, RIBC2, RIMKLB, RIMS3, RINL, RIPOR3, RIPPLY3, RMND1, RNASE7, RND2, RNF144B, RNF150, RNF19A, RNF217, ROBO3, RPL10L, RPL23A, RPL28, RPL34, RPL39L, RPRML, RPS23, RPS6KA6, RPUSD1, RRAS, RRAS2, RRM2, RSBN1L, RSPH3, RTKN2, RTN4IP1, RTP4, RUBCNL, RUNDC3A, RYBP, RYR3, S100A4, S100A9, S1PR3, SAFB2, SAMD9, SAMD9L, SAPCD1, SATB2, SAXO4, SC5D, SCHIP1, SCN10A, SCNN1A, SCNN1D, SDSL, SEC14L1, SEC22A, SELENOM, SELENON, SELENOV, SEMA3B, SEMA4F, SEMA5A, SEMA5B, SERPINB1, SERPINB4, SERPINB7, SERPINE1, SERPINE2, SERTAD2, SERTAD4, SESN3, SFR1, SFRP1, SFXN3, SGK1, SGMS2, SH2B3, SH2D4A, SH3RF2, SH3TC1, SHB, SHISA2, SHROOM3, SIRT1, SIRT4, SKIDA1, SLC13A5, SLC16A10, SLC16A7, SLC16A9, SLC1A1, SLC1A3, SLC22A16, SLC24A1, SLC25A15, SLC25A43, SLC26A4, SLC27A1, SLC27A3, SLC27A5, SLC2A10, SLC2A12, SLC30A2, SLC31A2, SLC38A1, SLC38A2, SLC38A4, SLC39A14, SLC43A2, SLC43A3, SLC50A1, SLC52A3, SLC5A3, SLC66A3, SLC67A1, SLC6A12, SLC6A9, SLC7A2, SLC7A7, SLC8A2, SLC8B1, SLC9A8, SLCO4A1, SLCO4C1, SLFN12, SLFN5, SLIT2, SLX1A, SLX1B, SLX4IP, SMAD6, SMIM14, SMIM19, SMIM43, SMOX, SMPDL3A, SMYD1, SNAI2, SNCA, SNN, SNRNP200, SNX10, SNX25, SNX8, SOCS5, SOCS6, SORBS2, SOS1, SOX11, SOX7, SP110, SPA17, SPACA6, SPACA9, SPAG16, SPAG4, SPATA20, SPATA7, SPIN4, SPRYD3, SPRYD7, SQLE, SQOR, SRBD1, SREBF1, SRR, SRSF5, SSBP4, ST3GAL1, ST6GALNAC2, STAC, STAT1, STEAP2, STEAP4, STK33, STMN3, STX19, STX3, STXBP4, STXBP5, STYK1, SUCLA2, SUMF2, SUSD1, SUSD2, SYBU, SYDE2, SYK, SYT1, SYT11, SYT17, SYTL1, TAMM41, TARBP1, TATDN3, TBC1D4, TCEA2, TCEA3, TCEAL2, TCEAL7, TCHH, TCHHL1, TCN1, TECPR1, TENT5B, TENT5C, TESK2, TGFB2, TGFB3, TGFBI, TGFBR3, TGM2, THBS1, THSD7B, TIGAR, TINCR, TJP3, TKFC, TLE2, TLE4, TLN2, TLR1, TLR4, TLR5, TLX2, TMCC2, TMCO6, TMEM106B, TMEM107, TMEM128, TMEM132A, TMEM140, TMEM144, TMEM145, TMEM154, TMEM158, TMEM165, TMEM171, TMEM175, TMEM177, TMEM209, TMEM218, TMEM231, TMEM254, TMEM270, TMEM40, TMEM45A, TMEM86B, TMEM8B, TMEM9, TMEM91, TMEM97, TMOD1, TMOD3, TMPRSS2, TMT1B, TNFAIP2, TNFAIP3, TNFAIP8, TNFRSF11B, TNFRSF1B, TNFRSF6B, TNFSF4, TNIP1, TNKS2, TNNC2, TNNI3, TNNT1, TNS4, TOB1, TOLLIP, TOM1L1, TOP6BL, TOR4A, TPCN2, TPI1, TPRN, TRAF4, TRAPPC10, TRAPPC11, TRIB1, TRIB2, TRIB3, TRIM22, TRIM29, TRIM37, TRIM4, TRIM6, TRIO, TRIP13, TRNP1, TRPM4, TSC22D3, TSLIG2, TSPAN12, TSPAN15, TSPAN17, TSPAN31, TSPAN33, TSPAN8, TSPO, TSTD1, TTC31, TTC9, TTYH1, TUBB2A, TUBG2, TUBGCP5, TWIST1, TXNIP, UBFD1, UCN2, UCP3, UFSP2, UNC93B1, UPK1A, UQCR11, USP18, USP51, USP53, USPL1, UST, VASH2, VEGFA, VEGFC, VGF, VGLL3, VPS25, VPS26B, VPS33B, VPS36, VSIR, VSTM1, VTCN1, VWA8, WARS1, WASHC5, WDR54, WDR83, WDR90, WFDC2, WFDC3, WTIP, WWC1, XDH, XK, XPNPEP1, XYLB, XYLT2, YPEL1, YPEL2, YPEL4, YPEL5, ZBED1, ZBTB20, ZBTB38, ZCCHC2, ZCRB1, ZDHHC1, ZDHHC15, ZFP3, ZFPM2, ZG16, ZHX2, ZIC4, ZKSCAN7, ZMIZ2, ZMYND15, ZNF114, ZNF185, ZNF25, ZNF256, ZNF311, ZNF334, ZNF337, ZNF425, ZNF426, ZNF467, ZNF488, ZNF502, ZNF503, ZNF540, ZNF662, ZNF703, ZNF740, ZNF772, ZNF775, ZNF783, ZNF804A, ZNF839, ZNF875, ZNFX1, ZPLD1, ZSCAN25, ZSCAN30

Column: 41598_2020_76347_MOESM2_ESM.xlsx-C18-Symbol
Caption: For this analysis, we used **1**  Additional File 1 - Individual Signatures
Genes (18): CALCRL, CPNE4, CSDC2, GLIS1, GPR12, GZMB, HP, LOX, NDRG1, NPPB, NWD1, OR2Y1, PPFIA4, SLC2A3, SOX1, SPAG4, SPRY3, TSHB

Column: 41598_2020_76347_MOESM2_ESM.xlsx-CF-Bronchial-Symbol
Caption: For this analysis, we used **1**  Additional File 1 - Individual Signatures
Genes (788): AAK1, ABCA13, ABCC5, ABHD18, ABRACL, ABTB1, ACADM, ACKR3, ACKR4, ACOX2, ACSL1, ACTB, ADAM19, ADAM8, ADH1A, ADH1C, ADH7, ADHFE1, ADIRF, ADM, ADORA2A, AGBL2, AHR, AIF1, AIM2, AIRE, AKR1C1, AKR1C4, ALCAM, ALDH1A1, ALDH3A1, ALDH3A2, ALDOA, ALOX5, ALOX5AP, ALPP, AMDHD2, AMY2A, AMY2B, ANK3, ANKLE1, ANKRD36, ANKS3, ANOS1, ANP32A, APBB1IP, APOBEC3A, APOC1, AQP9, ARGLU1, ARHGAP15, ARHGAP18, ARHGAP25, ARHGAP9, ARHGDIB, ARHGEF4, ARPC1B, ARPC2, ARPC5, ARSK, ASAH1, ASIC1, ASTN2, ATG10, ATG2A, ATP2A2, ATP6V0D1, ATP6V1B1, ATP6V1B2, ATP6V1E1, ATXN3, AUTS2, BASP1, BCL2A1, BEND5, BEST4, BHLHE40, BIRC3, BLZF1, BNIPL, BPIFA1, BRI3, BTG2, C12orf43, C14orf132, C16orf89, C2CD4B, C2CD5, C2orf15, C3AR1, C5AR1, C5orf24, C6orf118, C6orf132, C9orf85, CA5B, CAP1, CARD16, CASP4, CATSPER2, CCDC14, CCDC17, CCDC88B, CCL20, CCL3, CCL3L1, CCL4, CCNA1, CCND1, CCR1, CCRL2, CD14, CD164, CD19, CD22, CD27, CD300A, CD37, CD48, CD52, CD53, CD74, CD79A, CD83, CD93, CDA, CDC14A, CDC20, CDHR3, CDK5RAP3, CDKN1A, CDKN2D, CEACAM1, CEACAM5, CEBPB, CELF6, CEP19, CES4A, CFAP100, CFAP299, CFAP46, CFAP69, CFAP70, CFB, CHAD, CHP2, CHRNA5, CHST9, CLCA2, CLDN1, CLDN8, CLK1, CLU, CMKLR2, CMTM2, CNIH2, CNN3, CNTD1, COL4A5, COL7A1, CORO1A, COTL1, COXFA4L3, CPA3, CREB1, CREB5, CSAD, CSF3, CSF3R, CSPP1, CSRNP1, CST6, CST7, CTNNAL1, CTSD, CXCL16, CXCL8, CXCR1, CXCR2, CXCR4, CYBRD1, CYP26A1, CYP2A13, CYP2F1, CYP2J2, CYP4B1, CYP51A1, CYRIB, CYTH2, CYTH4, CYTIP, D2HGDH, DBF4, DDIT3, DDX5, DENND3, DLEC1, DLK2, DMC1, DMKN, DNAAF6, DNAH10, DNAH12, DOCK2, DPYSL3, DRC8, DSN1, DUSP1, DUSP19, DUSP5, DYDC2, DYNC2H1, DYSF, DZANK1, E2F3, ECHDC2, ECRG4, EFEMP1, EFHC1, EFHD1, EGR1, EGR2, EHD1, EIF6, ELF1, ENPP5, EPDR1, EPHX1, EPSTI1, ERAP2, EVI2B, EVI5, EXO5, EXOSC2, EYA1, F3, FAABTP, FABP4, FABP6, FAM107A, FAM217B, FANK1, FASN, FBXL22, FCAR, FCER1G, FCGBP, FCN1, FCRLA, FDCSP, FERMT2, FERMT3, FGD3, FGFBP1, FGFR3, FGL2, FGR, FHOD3, FKBP14, FLNA, FLNB, FLOT1, FLRT3, FMNL2, FMO2, FMO3, FNBP4, FOLR1, FOS, FOSB, FOSL2, FPR1, FPR2, FTO, FUT6, G0S2, GABARAP, GADD45B, GADD45G, GAPDH, GBP3, GBP5, GCA, GCNT3, GDF15, GIMAP4, GINS1, GK, GLA, GLT1D1, GMFG, GMIP, GNB5, GNL3L, GNPNAT1, GOLGA2, GOLGA6L9, GOLGA8A, GPR155, GPR65, GPSM3, GSTA1, GSTA2, GSTA3, GSTA5, H1-2, H2AC8, H2BC12, HAGHL, HAUS2, HBA1, HBA2, HBB, HBG1, HBG2, HCAR3, HCK, HCLS1, HEATR5A, HEMK1, HERC5, HLA-B, HLA-E, HMOX1, HNMT, HPCAL1, HSD17B7, HSPA1A, HSPB1, ICAM3, IDH2, IDO1, IER2, IER3, IFI16, IFI30, IFI35, IFI44, IFI6, IFIT1, IFIT2, IFIT3, IFITM1, IFITM2, IFITM3, IFT88, IGSF6, IL18, IL18R1, IL18RAP, IL1B, IL1R2, IL1RN, IL2RG, IL33, ING5, INIP, INTS7, INTU, IRAK1, IRAK3, IRF7, IRX2, ISG15, ISG20, ITCH, ITGA2, ITGAX, ITGB5, ITLN1, ITM2A, JAML, JOSD1, JOSD2, JPT1, KBTBD6, KCNH6, KCNJ15, KCNJ16, KIF21A, KLF2, KLF6, KLK11, KPNA2, KRT15, KRT5, KRT8, LAMA5, LAMTOR1, LAPTM5, LASP1NB, LAT2, LAYN, LCN2, LCP1, LCP2, LDHA, LGALS3, LILRA2, LILRA3, LILRA5, LILRB2, LILRB3, LIPT1, LITAF, LMNB1, LMO3, LPCAT1, LRIG1, LRIG3, LRP11, LRRC2, LRRC27, LSP1, LTB, LY96, LYN, LYRM7, MAOB, MAP4K4, MBLAC1, MBOAT7, MCEMP1, MCM8, MCOLN1, MEF2C, MEGF6, METTL21A, METTL27, METTL2B, MGAM, MGP, MIGA1, MMP10, MMP25, MMP9, MNDA, MOB3A, MORN1, MPEG1, MPP1, MROH7, MRPL57, MRPS25, MS4A1, MS4A8, MSH3, MSRB1, MSRB3, MST1, MUC13, MUC15, MX1, MX2, MYL6, MZB1, N4BP1, N4BP2, NAA40, NAGK, NAMPT, NARF, NBPF15, NCF2, NCF4, NDEL1, NDRG1, NDUFA5, NDUFAF7, NDUFC2, NFAT5, NFKBIA, NFKBIE, NINJ1, NMNAT1, NMT2, NOP10, NPIPA1, NSMAF, NSUN7, NT5C2, NTS, NUBPL, NWD1, OASL, OFD1, OGT, OLAH, ORM1, OSM, P3H3, PADI4, PAG1, PAK1, PAN2, PAPSS1, PBOV1, PCDH17, PCDHB9, PCED1A, PCYOX1, PDLIM5, PDLIM7, PER2, PER3, PERP, PFN1, PGLYRP1, PHACTR1, PHF23, PHLDA2, PI3, PIEZO2, PIGX, PIK3CD, PKD2, PLAU, PLAUR, PLCH2, PLEK, PLEKHA5, PLEKHG6, PLEKHH1, PLEKHO2, PLEKHS1, PLIN2, PLK3, PLSCR1, PMAIP1, PNPLA7, POLH, POLK, POM121, POMGNT1, POU2AF3, PPIF, PPP1R15A, PPP1R18, PPP2R3B, PRICKLE2, PRKCB, PRMT2IP, PROK2, PROS1, PRRT2, PRRT3, PSD3, PSMB8, PSMB9, PSTPIP1, PTAFR, PTGFR, PTGS2, PTK2B, PTN, PTPN6, PTPRC, PTPRCAP, PTPRE, PTPRZ1, PZP, QPCT, RAB13, RAB20, RAB24, RAB7A, RABL2A, RAC1, RAMP1, RAP1GAP, RASSF2, RBM25, RBM38, RBM5, RESF1, RETREG1, RFLNB, RGL2, RGL4, RGS1, RGS2, RHOG, RILPL2, RIPOR2, RNF149, RPL10A, RPL18, RPL22L1, RPL8, RPL9, RRAGC, RTF2, RUBCNL, RYR3, S100A12, S100A8, S100A9, S100P, SAA1, SAA2, SACM1L, SAMD9, SAMSN1, SAT1, SCARA3, SCGB1A1, SCGB3A1, SCGB3A2, SCIN, SCN11A, SCPEP1, SEC14L3, SEC63, SELENOP, SELL, SEMA3C, SEMA3E, SEMA4D, SEPTIN10, SERF2, SERP1, SERPINA1, SERPINA3, SERPINB7, SERTAD1, SFTPB, SH3BGRL3, SH3YL1, SHCBP1, SIRPA, SLA, SLC15A2, SLC16A9, SLC22A4, SLC23A1, SLC25A29, SLC25A37, SLC26A4, SLC27A2, SLC2A10, SLC2A3, SLC35D4, SLC43A3, SLC4A4, SLC66A3, SLC7A11, SLFN13, SLITRK6, SMG1, SNAPC1, SNX10, SNX14, SOBP, SOD2, SP110, SPAG8, SPEF2, SPI1, SPON2, SPP1, SQLE, SREK1, SRGAP3, SRSF6, STAT5B, STK10, STK4, STK40, STX3, STX4, STXBP2, SULT1A1, SUN1, SUSD4, SUV39H2, SWSAP1, SYAP1, SYNE1, TADA3, TAF1C, TAGAP, TAGLN2, TANK, TARBP1, TBC1D10C, TBC1D32, TBC1D7, TCERG1, TCL1A, TCN1, TEF, TEP1, THBD, THEMIS2, TIMP1, TLR10, TLR2, TLR5, TMA7, TMBIM4, TMCC3, TMEM120B, TMEM140, TMEM168, TMEM17, TMEM175, TMEM267, TMEM45A, TMEM52, TMSB10, TMSB4X, TMT1A, TNFAIP2, TNFAIP6, TNFRSF18, TNFRSF1A, TNFRSF1B, TNFSF13B, TNFSF14, TNS3, TOGARAM1, TOM1, TOR3A, TOX3, TPD52L2, TPSAB1, TRAK1, TREM1, TRIB1, TRIM14, TRIM58, TRIR, TSC22D3, TSPAN13, TSPAN19, TSPAN8, TSPOAP1, TTC14, TTF2, TUBA4A, TUBA4B, TUBGCP4, TYROBP, UBE2R2, UBE2S, UGT2B11, USP14, VASP, VNN2, VPS18, VPS41, VSIG1, VWA3A, WAS, WDR19, WDR82, WDR86, WIPF1, WNT5B, XIAP, XPNPEP3, XRCC2, ZBBX, ZBED8L, ZBP1, ZDHHC8, ZFP36, ZMAT3, ZNF136, ZNF14, ZNF266, ZNF33A, ZNF417, ZNF430, ZNF438, ZNF440, ZNF454, ZNF492, ZNF529, ZNF549, ZNF620, ZNF652, ZNF665, ZNF667, ZNF669, ZNF786, ZNF83, ZYX

Column: 41598_2020_76347_MOESM2_ESM.xlsx-CF-Nasal-Symbol
Caption: For this analysis, we used **1**  Additional File 1 - Individual Signatures
Genes (915): ABCC6, ABHD14A, ABHD6, ACAD11, ACAT1, ACO2, ACSBG1, ACSL1, ADA2, ADAM8, ADGRE2, ADGRF4, ADGRL2, ADM, AGBL2, AGBL5, AGPAT4, AGR3, AGTRAP, AHSA1, AK7, AK8, AKAP14, AKNA, AKR1B10, AKR1C2, ALDH1A3, ALDH1L1, ALDH3B1, ALDH3B2, ALOX5AP, AMD1, ANKMY1, ANKRD35, ANKRD36B, ANKRD37, ANKUB1, ANO1, AP2B1, AP3M2, APCDD1, APOBEC4, APOD, APOO, AQP9, AREG, ARFGAP3, ARFIP2, ARHGAP25, ARHGAP39, ARHGEF7, ARL3, ARL6, ARMC2, ARMC3, ARMH4, ARRDC3, ATP10B, ATP6AP1, ATP6V0A4, ATXN7L1, AVPI1, B9D1, B9D2, BAG2, BAIAP2L1, BAIAP3, BANF1, BASP1, BBOF1, BBOX1, BBS1, BBS12, BBS4, BBS9, BCAS3, BCL2A1, BCL2L15, BCL3, BDKRB2, BEST4, BIN2, BLNK, BNIP3, BORCS7, BSG, BTBD3, C11orf16, C12orf75, C1orf141, C1orf87, C21orf58, C22orf15, C2CD4A, C2orf81, C3orf70, C8orf48, CA2, CABCOCO1, CALB1, CAP2, CAPS, CAPSL, CARS1, CASP4, CAV1, CAV2, CAVIN2, CBY1, CC2D2A, CCAR2, CCDC146, CCDC17, CCDC170, CCDC181, CCDC33, CCDC39, CCDC74B, CCDC78, CCDC81, CCL4, CCN1, CCN2, CCNA1, CCNT2, CCNYL1, CCR1, CD14, CD164L2, CD177, CD19, CD274, CD300LF, CD36, CD53, CD69, CD93, CDC20B, CDC42, CDHR3, CDHR4, CDK20, CDKN2B, CEACAM5, CEL, CENATAC, CEP55, CERKL, CES1, CES2, CES4A, CETN2, CFAP107, CFAP119, CFAP144, CFAP161, CFAP20, CFAP206, CFAP210, CFAP251, CFAP263, CFAP299, CFAP300, CFAP43, CFAP45, CFAP47, CFAP52, CFAP53, CFAP90, CFAP91, CFAP95, CFI, CFLAR, CHST5, CHST9, CHSY1, CIBAR2, CIMAP1B, CIMAP3, CIMIP1, CIMIP2B, CKB, CLC, CLCA2, CLCA4, CLDN1, CLDN16, CLDN23, CLDN3, CLDN8, CLEC2B, CLEC4A, CLGN, CLMN, CLXN, CMTM2, CNTRL, COG5, COL21A1, COL4A6, COPRS, COQ4, COX7A1, CPA3, CPA4, CREB1, CRIP1, CRIP2, CRISP2, CRISPLD1, CSF2RB, CSF3R, CSPP1, CSRNP1, CSTA, CTSD, CXCL10, CXCL3, CXCL6, CXCL8, CXCL9, CXCR2, CXCR4, CYB561A3, CYB5D1, CYP24A1, CYP2A13, CYP2S1, CYP4B1, CYTIP, DAW1, DCDC2B, DCLK1, DDX3Y, DDX54, DEFB1, DEGS2, DENND6B, DGCR6, DKK1, DLEC1, DMKN, DMRT1, DNAAF1, DNAAF11, DNAAF4, DNAAF6, DNAH10, DNAH12, DNAH2, DNAH5, DNAH6, DNAH7, DNAH9, DNAI1, DNAI2, DNAI4, DNAI7, DNAJB13, DNAJB9, DNAL4, DNALI1, DNER, DNPH1, DPCD, DPM3, DPP4, DRC1, DRC7, DRC8, DUSP10, DUSP14, DUSP18, DUSP5, DYDC2, DYNC2H1, DYNC2LI1, DYNLRB1, DYNLRB2, DYNLT2B, DYNLT4, DYNLT5, DZIP1L, DZIP3, EBLN2, ECHDC3, ECM2, ECRG4, EDEM3, EFCAB12, EFCAB7, EFHC1, EFHC2, EGFL6, EGLN3, EGR1, EGR3, EHD3, ELOVL6, EML1, ENKD1, ENKUR, ENO2, ENO4, ENPP5, ENTPD4, EP300, EPDR1, EPHA4, EPHX1, ERAP2, ERBB4, ERC2, EREG, ERICH3, ERICH5, ESR1, EVI2A, EVI2B, EZH2, FA2H, FABP6, FAIM, FAM13C, FAM216B, FAM222A, FAM229B, FAM81B, FANK1, FAR1, FBXL2, FBXO15, FBXO38, FBXW9, FCGBP, FCGR3B, FCHO2, FDXR, FERMT1, FGFBP1, FGG, FGGY, FGL2, FHL1, FHL2, FILIP1, FNBP4, FNDC3B, FOCAD, FOS, FOXJ1, FPR2, FRMD4B, FRMD6, FYB2, FZD8, G0S2, GALNT7, GATA2, GBP6, GCNT3, GET1, GFPT1, GIPC2, GLB1L, GLB1L2, GLCE, GMFG, GNA11, GNA14, GNB2, GNE, GNPNAT1, GON7, GORAB, GPBP1L1, GPCPD1, GPR157, GPR162, GPR183, GPRC5A, GPX3, GPX4, GRHL3, GRIN3B, GSDMC, GSDMD, GSDME, GSTM1, GSTM2, GSTT1, GULP1, H1-0, H1-10, H1-2, H2AC6, H2BC12, H4C3, HACD2, HACE1, HAGHL, HBEGF, HCAR2, HCAR3, HCK, HDGF, HGD, HK2, HLA-DQA1, HOATZ, HOOK3, HPSE, HS1BP3, HS3ST1, HS6ST2, HSCB, HSPA13, HSPB8, HSPBP1, HYCC1, HYDIN, ID1, IDNK, IFNGR1, IFNGR2, IFRD1, IFT172, IFT22, IFT27, IFT43, IFT46, IFT54, IFT56, IFT57, IFT74, IFT81, IFT88, IFTAP, IGFBP2, IGFBP3, IGFBP5, IGSF6, IL19, IL1B, IL1R1, IL1R2, IL20RB, INHBB, INSIG1, IPO4, IQCH, IRAG2, IRS2, IRX3, ITGA6, ITPRIP, JAML, JARID2, JMJD1C, KATNAL1, KATNB1, KCNJ15, KCTD12, KDM1B, KIF24, KIF3A, KIF6, KIF9, KITLG, KLF3, KLHDC9, KLHL13, KLHL29, KNDC1, KRT13, KRT14, KRT23, KRT24, KRT6B, LAMB2, LAMB3, LAMP3, LCA5, LCA5L, LCP2, LDHA, LDLRAD1, LGI1, LIAT1, LILRA2, LNPEP, LOC389831, LOC728392, LOXL4, LPCAT2, LRBA, LRGUK, LRRC10B, LRRC23, LRRC45, LRRC46, LRRC49, LRRC71, LRRC73, LRRC8A, LRTOMT, LRWD1, LXN, LY6D, LY96, LYPD3, LYST, MACC1, MAFB, MAK, MALL, MAN1A1, MAN2A1, MAOB, MAP1LC3A, MAP3K19, MAP6, MAP9, MB, MBNL2, MCAT, MCEMP1, MEOX1, MEP1A, MFAP3L, MIA3, MIF, MIPOL1, MKNK1, MKX, MLF1, MLLT3, MLPH, MMP1, MMP10, MMP12, MNDA, MNS1, MOK, MORN2, MORN5, MPEG1, MPPED2, MPZL2, MRC1, MRNIP, MRPS31, MS4A8, MSANTD2, MSH3, MTHFD2, MUC2, MYB, MYG1, MYLK, MYO1F, MYOF, MYOT, N4BP2L2, NAMPT, NAT14, NBEA, NCALD, NDRG1, NEK1, NEK10, NEK11, NELFE, NELL2, NEURL1B, NFIL3, NFKBIZ, NME5, NME7, NPC1, NPIPA1, NRDC, NT5C2, NTN1, NUCB2, NUDC, NUDT14, NUPR1, NWD1, OAS1, ODAD4, OFD1, ORAI2, OSBPL6, OSCP1, OSM, OVOL1, P4HTM, PACRG, PAG1, PAQR8, PBK, PCDH19, PCSK5, PDE4B, PDE8A, PDZD2, PDZK1IP1, PEX6, PFDN6, PGM2, PGM3, PHAF1, PHGDH, PIAS1, PIERCE1, PIH1D2, PIKFYVE, PINLYP, PITPNM1, PKIB, PKIG, PLA2G10, PLAAT2, PLAG1, PLAGL1, PLAT, PLCH1, PLEK, PLEKHA1, PLEKHH1, PLTP, PMAIP1, PNMA1, POLK, POR, POU2AF1, PPDPF, PPIL6, PPP1R14C, PPP1R15A, PPP1R16A, PPP1R36, PPP1R42, PPP2R1A, PRAG1, PRDM1, PRDX5, PRKD3, PRMT8, PROM1, PROS1, PROSER1, PRR29, PRSS12, PRUNE2, PRXL2C, PSENEN, PTGFR, PTGS2, PTPN22, PTPRC, PTPRE, PTPRJ, PTPRN2, PXDN, PZP, QPCT, RAB20, RAB27A, RAB8B, RABL2A, RABL2B, RAD9A, RAF1, RAMP1, RANBP1, RAPGEF6, RARRES1, RARRES2, RASGRP1, RASSF2, RBM38, RBP1, REC8, REEP1, REL, RESF1, RETREG1, RFX2, RGS18, RGS2, RGS22, RHBDD2, RHBDF1, RIBC2, RIPOR2, RITA1, RLIG1, RNF149, ROPN1L, RPGR, RPS4Y1, RRM2, RSPH14, RSPH3, RSPH4A, RSPH9, RUBCNL, RUNX2, RUVBL1, RUVBL2, S100A2, S100A8, S100A9, SAA1, SACK1D, SAMD1, SAMD12, SAMD13, SASH1, SAXO2, SCD, SCD5, SCEL, SCGB1A1, SCGB2A1, SCGB3A1, SDR16C5, SEC14L3, SECTM1, SELL, SERPINA3, SERPINB13, SERPINB2, SERPINB4, SERPINE2, SERTAD3, SH2D1B, SH3RF3, SHANK2, SHCBP1, SHISA2, SIDT1, SIGIRR, SIK1, SLA, SLC12A2, SLC13A3, SLC16A14, SLC16A7, SLC17A5, SLC19A2, SLC22A4, SLC25A14, SLC26A4, SLC2A14, SLC2A3, SLC34A2, SLC38A2, SLC39A10, SLC39A8, SLC4A7, SLC67A1, SLC6A14, SLC6A8, SLC7A11, SLCO4A1, SLFN13, SMAP2, SNRNP25, SNRPA1, SNTN, SNX16, SOCS2, SOX7, SOX9, SPAG6, SPATA17, SPATA18, SPATA20, SPATA2L, SPATA33, SPATA4, SPATA7, SPEF1, SPEF2, SPINK5, SPMIP6, SPON2, SPRR1A, SPRR1B, SPRR2A, SPRR3, SPSB2, SRGN, SSH2, ST6GAL1, ST6GALNAC2, ST6GALNAC6, STARD9, STING1, STK33, STK38L, STOML3, STOX1, STX2, SURF2, SYNJ1, SYT8, SYTL1, SYVN1, TAGLN3, TBC1D4, TCEAL1, TCEAL3, TCERG1, TCIM, TCN1, TCP11, TDRP, TEKT1, TEKT2, TEKT4, TEX26, TEX9, TFF1, TICAM1, TIMP4, TIPE1, TIPE2, TLCD1, TM4SF1, TM7SF2, TMC4, TMCC3, TMEM138, TMEM14A, TMEM232, TMEM37, TMEM45A, TMEM67, TMEM71, TMEM87B, TMPRSS11D, TMT1A, TNFSF13B, TNNC2, TOGARAM1, TOGARAM2, TOMM34, TPD52, TPPP3, TRAM1, TRAPPC10, TRIP13, TSNAXIP1, TSPAN6, TSPOAP1, TTC12, TTC13, TTC16, TTC29, TTC7B, TTLL10, TUB, TUBA1A, TUBB3, TUBB6, TUBD1, TXLNB, TYROBP, TYRP1, UBAC1, UBXN10, UBXN11, UCP2, UFL1, UHRF2, UNC119B, UPP1, USP25, USP51, VAC14, VAV2, VCF2, VCL, VCPKMT, VDR, VMP1, VPS51, VSIR, VSTM2L, VTCN1, VWA3A, WDFY1, WDR13, WDR49, WDR54, WDR90, WIPF1, ZBBX, ZC2HC1C, ZFAND5, ZG16B, ZMYND10, ZMYND12, ZNF185, ZNF234, ZNF532, ZNF562, ZNF584, ZNF599, ZNF700, ZNHIT2
